Paper: PMC7507369
Gene lists read by software from the paper's tables and supplementary files (Rummagene). Names were converted to human gene symbols, whatever the organism studied; row order is not kept.

Column: EMBR-21-e50051-s003.xls-Human_HT29__1_5_fold_p-value_0-Dataset_EV1
Caption: the processes/pathways controlled by the interferon responses (Figs 1A and EV1B, Appendix Fig S1B, **Dataset EV1**)  Dataset EV1  Click here for additional data file
Genes (633): TGFBI LOC400499 CES4A PTK7 ODAD1 HSF4 AHRR H2BC11 TYMP CD74 MAGEA3 SDCBP2 STAG3 CYTIP PIK3AP1 IL17RD ADCY9 MSLN TMEM132A PNPLA7 MEX3B KLHL29 TMX4 SP5 OR2B6 CCDC69 PARP14 LRRTM2 SLC6A20 SOWAHA ADAMTS6 SLC35D3 CFB TAP1 CCDC194 HES4 TBX10 GABRA3 GLDN SLC16A10 OAS1 RSAD2 ZNF844 BDNF TNFRSF14 SNX21 CERKL PBXIP1 ZBP1 CYP3A7 TTC39B PLA2G4D PDIA2 NKD1 APOBEC3F CMPK2 TRIM6 ENTPD8 CERCAM RNF144A ACAP1 SAT2 DMXL2 DTNA ATP8A1 GALNT11 PITPNM2 HLA-C HES6 MUC17 KIZ ZNF433 ZNF69 LINGO1 SH2D5 ITPKA TTC9 PRSS53 ETV1 SLC38A11 CDH3 GRIN3B FBLN7 C1QTNF1 ROBO2 ACSS2 DRAM1 PLA2G4F PGGHG FSD1L HERC6 IL6R CCDC159 ABTB3 TNFRSF1B H3C8 OSTM1 SBK1 LTBP3 CCN2 MAN1A1 MDK HINT3 CCDC78 H4C15 TNFAIP3 SHFL LOC124902694 ANKRD30B ANXA13 HRCT1 SHISA4 COL9A3 SHC3 SLC9A3 CFAP251 RAMP1 TNFSF9 DENND3 OAS2 PRRT2 LAT CATSPER1 ESPN NHEJ1 SOCS3 HSH2D CLDN11 KRT17 ABCA12 SLC37A2 LEMD1 ATOH8 BAIAP3 MYO7B SRPK3 IFITM3 DCC SPNS3 SLFN5 SH3BGRL SLC25A29 ANKRD24 SYNPO IFFO1 IL2RG DUSP5 ETV7 TMEM255B ZNF775 BMF SLCO3A1 IFIT2 STOX1 N4BP2L1 KIFC3 TUSC3 PDX1 OPLAH GDPD3 ABCC4 CRTC3 NEIL1 RAB8B ZSWIM5 CPT1A OASL APOL3 ARID3A GPER1 TMEM154 KSR1 H2BC18 DLL4 HERC3 NLRC5 PLEKHA4 IL15 PLAAT4 COXFA4L2 PADI3 SRL SLC25A42 VLDLR YBX2 GPNMB DNAJC6 BEND7 DHX58 TRPM5 QPRT PROX1 RASSF4 NKD2 TTC7B BRME1 VASH2 KSR2 YPEL3 CFHR3 TSPOAP1 RASSF6 H2BC8 FN3K LRRC2 IYD SNPH UNC5B KIF19 ST6GALNAC2 HHEX MYO1B PDZK1 DLG4 BIK TFF3 GGT7 EFEMP2 IZUMO1 IGFN1 SYT8 ENPEP LCN12 ARHGAP4 HSF2BP NFATC2 LRRC37A3 MNMIP1 ANXA6 IFNE PLCG2 SMARCD3 PPP1R14C PRSS23 DDX60L TMIE DOK7 ATG16L2 DNASE1L2 TMEM45A UPK3A EPHB2 GAS6 FAM78A B4GALNT1 DLEU7 SLC16A4 C16orf86 POU5F1 TNNC1 CSF1 LURAP1L MXRA8 MX2 WNT10A USP18 CCDC33 FOXL1 SMIM3 CTTNBP2 STPG3 SMPD1 ZNF697 CACNA2D4 FOLR1 MBOAT2 LSMEM1 MAP1LC3A TRANK1 RORC SPEG SLC22A3 SEPTIN4 PLEKHG5 RAB26 CBARP APOL4 HSDL1 CELSR2 CLGN IL36RN ORAI3 AIFM3 HACD4 EREG APOBEC3G PTPRN2 PRKN MB ALDH1A1 AQP5 H2AC6 ADAMTS13 GLIPR1L2 APOBR KDM7A ZNF32 APOL1 CTSO PPP1R14D MAGEA12 SLC7A8 ISG15 ZXDB NOTUM DDIT4 PRSS22 DNAJC15 DOCK11 KLRC2 ALDH1A2 PSMB8 ZNF260 PROC AGXT MFNG AQP3 RARRES2 AGO4 MYH7B FGF1 FBLN1 SAMD9L BGN ARL11 IFI35 IFI16 XAF1 HMCN1 TNFRSF25 GIPR COL16A1 MYL5 SYTL1 SAMHD1 ITPR2 CACNG6 TNFSF10 PHYH TNNI2 H2BC17 TMPRSS2 EVA1B GRID2IP DNAJB5 FES RGS11 UBE2L6 TSPAN32 HCN3 EML6 CDKN1A SCART1 CCR7 FOXO6 FAXDC2 THSD1 ALS2CL SLC46A3 VAV1 AHNAK2 RAB11FIP3 IFIT3 IRAG1 MESP1 PLXDC2 SLC5A9 PLSCR4 PDZRN3 SAMD14 GSTM4 SEMA6C ZNF25 IFIT1 PORCN HLA-F TMEM236 NFATC4 H2AC11 GALNT4 SCNN1D F2RL2 RASGRP3 RIGI NEK10 SCARF1 EGR2 GPC1 SCPEP1 CLIP4 PARP10 TMT1A PLAU SH3TC1 NOXA1 VNN1 LEPR MYCL ADAMTSL4 SALL4 TRPV3 H2BC5 PANX2 EXOC3L4 CPEB2 SLCO2B1 SLC3A1 GPX3 NEUROG3 FCGBP PPM1K NATD1 ANKRD65 MMP19 PLIN5 FAM221B FOXJ1 LAPTM5 CHFR PNCK LCAT CDH17 NECAB3 GCGR SNCAIP STAC3 DMBT1 IFI44 ABCB1 ITGA1 NEBL PLA2R1 GPR176 PFKFB4 MTCL2 PSMB9 SECTM1 PIK3CD CADPS2 TTC39A ULK2 HKDC1 PXK GLIPR1 GPR153 LAMB2 KCNQ1 SPSB3 TP53INP2 ZNF630 ALDH1L2 NDRG1 CTNNA2 H4C16 ATOH1 UBA7 ZNF440 ARHGDIG PLEKHH2 MGAT4A OPTN IL11RA RAB42 CACNA1H MAST4 GGT1 RCOR2 LAMP3 PADI1 H3C6 PHETA2 ENTPD2 SPNS1 MID1 IZUMO4 EPSTI1 FLNC PRF1 OTUD1 GOLGA7B RTP4 HSD3B1 TGFBR3 AQP7 B4GAT1 BCL2L10 DDX60 GPA33 SLC2A6 HEPHL1 SLC5A1 ZDHHC1 MAPK11 SYT12 GBP1 HERC5 MAGIX BTBD16 SYCP2 IFIH1 FNBP1 MATN3 B2M TSHZ2 UAP1L1 TP53INP1 NPY1R ADAMTS14 CCDC154 RNF224 PRSS12 GDF15 ELAPOR1 SEC31B CD200 PHACTR3 SP140L PLXNA3 WNT6 IGF2R MAPT H2AC7 BATF MMP14 COL18A1 SLC6A16 BNIPL SPIRE1 ACY3 ATP9A TGFB3 GALNT5 PIK3IP1 CCDC170 EPOR LPIN3 MORN4 GLIS3 HLA-B MAMDC2 SKAP1 KLHDC8B CSAG1 CCDC171 SPMIP1 TENM3 RHBDL1 KRT20 SESN1 ARL4C ZNF763 EME2 ATP10D H2AC8 MYO1A NPSR1 NEURL1 ELFN2 HECTD2 PHF11 PGM2L1 ARHGAP31 SLC16A3 CCDC28B ZEB1 COL7A1 TLDC2 C20orf204 PTK6 CISH TMOD2 FER1L6 KCNJ3 MX1 APOBEC3H MIMS2 KIF26B OPRL1 ABCA5 CUBN SMIM31 SLC16A7 TMEM150B ISG20 CDX2 PLXNB3 ANO8 SLC34A3 TIMP2 MAGEA6 LMNTD2 GDPD1 ARHGAP18 IL20RA FBXO44 PJVK ARHGEF37 MRGPRE HYAL4 SCARF2 IFITM1 KLHL30 TRAF1 MYO15B MAB21L4 TRIM22 ZNF331 TBC1D10C ZNF233 ULBP2 MTCL1 IFI44L MYLK PAQR8 FUCA1 ADGRB2 ERFE SLC15A3 GK5 H3C10 DNAJB13 PPFIA4 RPS6KA2 RNF215 TMEM40 ALDH8A1 GBP4 CFAP144 TTLL7 RAB40B SULT1A2 ARMCX4 ARMC2

Column: EMBR-21-e50051-s003.xls-Human_HT29__1_5_fold_p-value_0-Unnamed_1
Caption: the processes/pathways controlled by the interferon responses (Figs 1A and EV1B, Appendix Fig S1B, **Dataset EV1**)  Dataset EV1  Click here for additional data file
Genes (632): PRSS23 ROBO2 HEPHL1 PLAAT4 GBP1 CELSR2 CYTIP HACD4 CFAP144 DDIT4 SOCS3 ITPR2 APOBEC3H GRID2IP SLC2A6 DNAJC15 MFNG WNT6 H3C6 MMP14 TMEM45A PLIN5 TTC39B IFI16 ZEB1 WNT10A LAT IYD SRL MMP19 H2BC11 EME2 PARP10 ZNF440 ADAMTS6 FSD1L FAXDC2 MATN3 MTCL1 PADI1 AHNAK2 NPY1R FAM221B BGN ULBP2 SYCP2 QPRT SLC46A3 STAC3 CCDC159 OPRL1 CD200 IFNE PHETA2 DRAM1 STOX1 CFHR3 GLIS3 ARHGAP4 DOK7 PLA2G4D HECTD2 YPEL3 HERC3 SLC37A2 H3C10 ATP10D PTK6 CCDC78 RPS6KA2 TNFAIP3 USP18 LSMEM1 FAM78A ZNF69 NEK10 ABCA5 SESN1 C16orf86 SLFN5 EVA1B HLA-F ELFN2 MID1 GDPD3 HSD3B1 CFAP251 KLHL30 SLC6A20 MIMS2 FOXO6 HLA-C TNFSF10 AIFM3 TUSC3 MAGEA12 LRRTM2 SPNS1 CHFR PRF1 SAT2 SBK1 TMEM255B GLIPR1 ZNF331 ARID3A EPHB2 DTNA PLEKHA4 PPP1R14D EPSTI1 HSF2BP STAG3 GPER1 ZNF697 ANO8 ISG15 IGFN1 RSAD2 SPSB3 CUBN ALDH1L2 RGS11 IFIH1 PIK3AP1 CBARP RASSF6 LIMS3 PADI3 FUCA1 GRIN3B KSR2 MUC17 GALNT11 MYH7B FCGBP ZSWIM5 OAS1 DNASE1L2 ANKRD65 PGM2L1 ADCY9 NLRC5 PRKN IL6R NEIL1 SLC35D3 H2BC18 RTP4 CATSPER1 MB SLC9A3 PITPNM2 PBXIP1 NOTUM DNAJB13 ADAMTS13 IFITM1 SALL4 RAB26 CD74 SLC16A7 SYT12 TRPV3 PHACTR3 IL36RN RARRES2 CCR7 ATP9A FER1L6 ENTPD2 ZNF233 PIK3IP1 FGF1 TENM3 HSDL1 HHEX ST6GALNAC2 GLDN CDH3 HERC5 ABCC4 MYO1B LEPR CLGN ZNF630 TP53INP1 KRT20 SLC5A1 MTCL2 LRRC2 OTUD1 ACY3 NECAB3 BMF SLC15A3 UBE2L6 SLCO3A1 COL18A1 PAQR8 MAMDC2 OPLAH FOXJ1 PNCK PLEKHH2 H4C16 SMIM31 KIFC3 SDCBP2 SP140L ERFE UPK3A RORC SH3BGRL IL2RG TP53INP2 RNF144A BTBD16 PGGHG TRPM5 PHF11 HSF4 TAP1 RAB42 ITGA1 TMEM236 GSTM4 MAN1A1 DLG4 SKAP1 PPP1R14C KRT17 LMNTD2 TSPAN32 ARL4C NKD2 GGT7 GPX3 LCN12 IRAG1 DNAJB5 PORCN MAPT TTC39A PLAU PTPRN2 ESPN H4C15 GALNT5 MAST4 DMXL2 LRRC37A3 CACNG6 ITPKA NHEJ1 SNPH BATF KCNQ1 NPSR1 FBLN1 MNMIP1 DDX60 MSLN COL16A1 H2AC8 DMBT1 FOXL1 ABCA12 ATOH8 CCDC171 SRPK3 H2AC11 TYMP CFB UAP1L1 PDIA2 GABRA3 LAMB2 KDM7A DCC EREG FOLR1 CADPS2 GGT1 TLDC2 GPR153 SHC3 LEMD1 OASL SECTM1 RNF215 NATD1 VASH2 ALDH1A2 TMEM150B TNFRSF25 PJVK HES4 CTSO HINT3 H2BC17 LCAT CMPK2 IFIT2 SCARF1 TMEM154 TBC1D10C TMOD2 KIZ ARMCX4 OAS2 MYLK F2RL2 CISH EGR2 TNNC1 APOBEC3G CLIP4 PLSCR4 FLNC SOWAHA CERKL MAP1LC3A SLC6A16 FBXO44 TRIM6 SLC22A3 PTK7 GPC1 TMEM40 ABTB3 MAB21L4 CSAG1 IL11RA ABCB1 PLXNA3 TSPOAP1 APOBEC3F HLA-B CLDN11 ANXA13 CES4A TGFB3 HCN3 TFF3 BRME1 SLC3A1 DLL4 DLEU7 PRSS22 TGFBR3 CACNA1H DOCK11 RAB11FIP3 ARHGEF37 GIPR SLC16A4 MAGEA3 NFATC2 RHBDL1 UNC5B ARHGDIG EXOC3L4 TIMP2 STPG3 KLRC2 SMPD1 COXFA4L2 PROC MAGIX ZNF763 SLC25A29 KIF26B GPA33 B2M SLC34A3 IFI44 KCNJ3 VAV1 PRRT2 MYO1A POU5F1 AQP7 TRAF1 N4BP2L1 DNAJC6 PLCG2 XAF1 ZBP1 FN3K GCGR ADGRB2 IL15 CDKN1A TBX10 TGFBI DENND3 AQP5 PFKFB4 AGO4 CDX2 UBA7 SH2D5 SEC31B GREP1 NEURL1 NDRG1 PANX2 PXK HES6 OR2B6 IFI35 MBOAT2 PIK3CD ELAPOR1 TMIE TTC7B ZNF117 SH3TC1 MDK PSMB8 YBX2 MYO15B PPFIA4 TTC9 HYAL4 HRCT1 MESP1 SEMA6C ORAI3 IZUMO4 PHYH CDH17 B4GALNT1 EFEMP2 IFI44L RASSF4 MGAT4A GPNMB FES GK5 ZNF25 CCDC170 PRSS12 ATG16L2 PLXNB3 GALNT4 KLHL29 NFATC4 BAIAP3 ARMC2 CYP3A7 NEUROG3 ZNF844 TRANK1 ADAMTS14 SHISA4 CTNNA2 ZDHHC1 IFFO1 RASGRP3 ENPEP ANXA6 PROX1 MAGEA6 HSH2D RAMP1 SYTL1 SPEG KSR1 EPOR IL17RD HKDC1 GOLGA7B PLXDC2 H2AC6 ACAP1 IZUMO1 GAS6 ZNF433 TRIM22 GLIPR1L2 SHFL ADAMTSL4 FBLN7 ETV1 ZXDB C20orf204 MAPK11 ALS2CL LTBP3 HMCN1 ARL11 PLEKHG5 CCDC69 DHX58 APOL3 HERC6 CPEB2 GBP4 PSMB9 NOXA1 IGF2R LINGO1 IL20RA RNF224 SLC38A11 IFIT3 SLC16A3 GDF15 EML6 GDPD1 TMX4 ALDH8A1 ENTPD8 KLHDC8B MX1 THSD1 CRTC3 BCL2L10 ISG20 SCARF2 AFAP1L2 ARHGAP18 IFITM3 SMARCD3 CPT1A DUSP5 ATP8A1 DDX60L RAB8B SLC5A9 KLRC4-KLRK1 SAMD9L OPTN BNIPL NKD1 TNFRSF1B GPR176 SAMHD1 MYO7B ACSS2 SLCO2B1 C1QTNF1 SULT1A2 ZNF32 CCDC154 TNFRSF14 PLA2G4F BEND7 SCNN1D MEX3B RIGI TMEM132A SNX21 SPIRE1 CERCAM PPM1K CTTNBP2 SAMD14 KIF19 CACNA2D4 ATOH1 ARHGAP31 H2AC7 SLC7A8 AQP3 COL7A1 MYL5 VLDLR MYCL NEBL NPEPL1 CCN2 PARP14 TMPRSS2 TNFSF9 LAPTM5 TSHZ2 SYT8 BIK AGXT PDX1 LAMP3 PLA2R1 LURAP1L CCDC33 SP5 ULK2 TTLL7 AHRR PDZRN3 SCPEP1 SYNPO CSF1 MXRA8 H2BC5 ANKRD24 APOBR ETV7 APOL1 H3C8 IFIT1 SMIM3 PDZK1 SLC25A42 COL9A3 ZNF260 FNBP1 SPNS3 ANKRD30B APOL4 MRGPRE RCOR2 VNN1 MX2 SNCAIP PNPLA7 PRSS53 MORN4 ZNF775 RAB40B BDNF LPIN3 SLC16A10 ODAD1 CCDC28B SCART1 TMT1A OSTM1 TNNI2 ALDH1A1
